Gene lists read by software from the paper's tables and supplementary files (Rummagene). Names were converted to human gene symbols, whatever the organism studied; row order is not kept.

Genes (37): CTSB FGD1 GK GNA14 GNGT2 H3C3 HLA-B HSP90AA1 KCNJ5 LMAN1 LPAR1 MAPK12 NUP133 NUP153 NUP188 PFKFB4 PSPH RAF1 RALB RANBP9 RGS6 RPL21 SEC61G SEH1L SERPINF2 SLC44A1 SLC44A3 SLC6A11 SRSF9 SSR2 SSTR5 ST6GALNAC3 SUPT16H TRIO UBE2D4 UPF3A ZNF189
Column: pone.0123047.s007.xlsx-Table_S6_C2_CPREACTOME_trt_5_--Unnamed_184

Genes (37): CTSC FGD2 GLA GNA15 GNRH1 H3C4 HLA-C HSPA2 KCNJ6 LPAR2 MAPK13 NUP155 NUP205 NUP37 PFKL PYCR1 RALGDS RASGRP1 RDX RGS7 RPL34 SERPING1 SGO1 SKP1 SLC44A2 SLC44A4 SLC6A12 SSB SSR3 ST6GALNAC4 SUPT4H1 TAC1 TRPC3 UBA52 UBE2E1 UPF3B ZNF19
Column: pone.0123047.s007.xlsx-Table_S6_C2_CPREACTOME_trt_5_--Unnamed_185

Genes (36): CTSD FGD3 GLB1 GNAI1 GNRH2 H3C6 HLA-DMA HUS1 KCNJ8 LPAR3 LPL MAPK14 NUP188 NUP210 NUP43 PFKM QDPR RAP1A RASGRP2 RGMA RGS8 RPS27 SGO2 SHC1 SKP2 SLC44A3 SLC44A5 SLC6A3 SSR4 SSRP1 ST8SIA2 SUPT5H TAC3 TRPC6 UBE2E2 ZKSCAN8
Column: pone.0123047.s007.xlsx-Table_S6_C2_CPREACTOME_trt_5_--Unnamed_186

Genes (37): CTSF FGD4 GLIPR1 GNAI2 GNRHR H3C7 HLA-DMB INCENP KCNJ9 LPAR4 MAFA MAPK3 NUP205 NUP214 NUP85 PFKP RAPGEF1 RGMB RGS18 RGS9 RPS27 RPS27A SAT1 SKA1 SLC44A4 SLC47A1 SMURF1 SNAP25 SOD1 ST8SIA3 SUPT16H TACR1 TAF1 TRAM1 TRPC7 UBE2E3 ZNF197
Column: pone.0123047.s007.xlsx-Table_S6_C2_CPREACTOME_trt_5_--Unnamed_187

Genes (37): CTSH FPR1 GM2A GNAI3 GPBAR1 H3C8 HLA-DOA ITGB3BP KCNK1 LPAR6 MAP2K1 MAPK7 NUP210 NUP35 OFD1 PGAM1 RASGRF1 RGS19 RHO RHOA RPL35 RPS27A SHMT1 SKA2 SLC44A5 SLC47A2 SMURF2 SOS1 ST8SIA6 STX1A SUPT4H1 TACR2 TAF10 UBA52 UBE2F UTS2 ZNF2
Column: pone.0123047.s007.xlsx-Table_S6_C2_CPREACTOME_trt_5_--Unnamed_188

Genes (35): CTSK FPR2 GNAL GNPAT GPER1 H3C10 HLA-DOB KCNK10 KIF18A LTB4R MAP2K2 MAPK8 NUP214 NUP37 ORC1 PGAM2 RASGRF2 RGS2 RHOB RLN3 RPL35A RPS28 SLC25A10 SLC4A1 SMPD1 SOCS1 SPARC STS STXBP1 SUPT5H TACR3 TAF11 UBE2G1 UTS2B ZNF20
Column: pone.0123047.s007.xlsx-Table_S6_C2_CPREACTOME_trt_5_--Unnamed_189

Genes (37): CTSL FPR3 GNAQ GPAM GPR132 H3C11 HLA-DPA1 KCNK13 KIF20A LTB4R2 MAP2K6 MAPK9 NUP35 NUP43 ORC2 PGD RELA RGS21 RHOC RPL22 RPL36 RPS28 RRH SLC25A15 SLC4A2 SMC1A SMPD2 SOCS3 SRC STT3A SYN1 TAF1 TAF12 TRH UBE2G2 UTS2R ZNF200
Column: pone.0123047.s007.xlsx-Table_S6_C2_CPREACTOME_trt_5_--Unnamed_190

Genes (35): CTSV FSHB GNAS GPAT2 GPR17 H3C12 HLA-DPB1 KCNK16 KIF23 MAPK1 MAPKAPK2 MC1R NUP37 NUP50 ORC3 PGK1 RHOA RHOG RPL36A RPS6KA1 RXFP3 SLC25A2 SLC4A3 SMC3 SMPD3 SPSB1 SRGN SUMF1 SYN2 TAF10 TAF13 TRHR UBE2H XCL1 ZNF202
Column: pone.0123047.s007.xlsx-Table_S6_C2_CPREACTOME_trt_5_--Unnamed_191

Genes (34): CTSO FSHR GNAT1 GPCPD1 GPR18 H3C15 HLA-DQA1 KCNK17 KIF2A MAPK11 MAPKAPK3 MC2R NUP43 NUP54 ORC4 PGLS RICTOR RND1 RPL23 RPS6KA2 RXFP4 SLC25A21 SLC4A4 SMPD4 SPC24 SPSB2 STX4 SUMF2 SYN3 TAF11 TAF4 UTS2 XCL2 ZNF205
Column: pone.0123047.s007.xlsx-Table_S6_C2_CPREACTOME_trt_5_--Unnamed_192

Genes (36): CTSS FZD1 GNAT2 GPD1 GPR39 H3C14 HLA-DQA2 KCNK18 KIF2B MAPK12 MASP1 MC3R NUP50 NUP62 ORC5 PGM1 RIPK2 ROBO1 RPL23A RPS29 RPS6KA3 S1PR1 SLC4A5 SLC5A5 SPC25 SPHK1 SPSB4 STXBP3 SYT1 TAF12 TAF4B TUSC3 UBE2J1 UTS2B XCR1 ZNF208
Column: pone.0123047.s007.xlsx-Table_S6_C2_CPREACTOME_trt_5_--Unnamed_193

Genes (34): CUL1 FZD10 GNAZ GPD1L GPR4 H3C13 HLA-DRB1 KCNK2 KIF2C MAPK14 MASP2 MC4R NUP54 NUP85 ORC6 PGM2 RIT1 ROBO2 RPS29 S1PR2 SAA1 SLC4A7 SLC6A8 SPHK2 STAG1 STUB1 SYK TAF13 TAF5 UBE2J2 UGGT1 UNC13B UTS2R ZNF211
Column: pone.0123047.s007.xlsx-Table_S6_C2_CPREACTOME_trt_5_--Unnamed_194

Genes (34): CUL2 FZD2 GNB1 GPD2 HLA-DRB3 HMG20B KCNK3 KNTC1 MAPK3 MAVS MC5R NUP62 NUP88 PAFAH1B1 PHKA1 PTGDR2 RIT2 ROBO3 RPS3 S1PR3 SLC4A8 SMOX SOS1 SPTLC1 STAG2 TAF1A TAF6 TAP1 TBXA2R UBE2K UGGT2 VAMP2 XCL1 ZNF212
Column: pone.0123047.s007.xlsx-Table_S6_C2_CPREACTOME_trt_5_--Unnamed_195

Genes (33): CUL3 FZD3 GNB2 GPR55 GRHL1 HLA-DRB5 HRAS KCNK4 LIG1 MBL2 MCHR1 MED1 NUP85 NUP93 PCM1 ROCK1 RPS27A RPS3 RPS3A S1PR4 SLC4A9 SMS SPTLC2 TAC1 TAF1B TAF9 TAOK1 TAP2 TF UBE2L3 VKORC1 XCL2 ZNF213
Column: pone.0123047.s007.xlsx-Table_S6_C2_CPREACTOME_trt_5_--Unnamed_196

Genes (32): CUL5 ELOC FZD4 GALNT17 GNB3 GPR65 HACL1 HLA-F HRG KCNK6 LIN37 MCHR2 MED10 MEF2A NUP58 NUP88 PCNA PHKA2 RPS3A RPS4X S1PR5 SLC5A1 SQOR STS TAC3 TAF1C TBP TGFB1 UBA52 UBE2L6 XCR1 ZNF214
Column: pone.0123047.s007.xlsx-Table_S6_C2_CPREACTOME_trt_5_--Unnamed_197

Genes (32): CUL7 FZD5 GNB4 GPR68 HADH HLA-G HSPA5 KCNK7 LIN52 MED11 MEF2C MLN NUP42 NUP93 PCNT PHKB ROCK2 RPL37 RPS4X RPS4Y1 RPS6KA1 SAA1 SLC5A11 SRM SUMF1 TACR1 TAF4 TCEA1 TGFB2 UBE2M XPO1 ZNF215
Column: pone.0123047.s007.xlsx-Table_S6_C2_CPREACTOME_trt_5_--Unnamed_198

Genes (33): C5AR2 CXADR ELOB ELOC FZD6 GNB5 HADHA IFNA1 KCNK9 LIN54 MED12 MEFV MLNR NUP58 PEX19 PHKG1 PKMYT1 RPL24 RPL37A RPS4Y1 RPS5 RPS6KA1 RPS6KA2 SLC5A2 SST SUMF2 SUOX TACR2 TAF4B TGFB3 UBE2N ZNF221 ZW10
Column: pone.0123047.s007.xlsx-Table_S6_C2_CPREACTOME_trt_5_--Unnamed_199

Genes (33): CYBA FZD7 GNG10 GPRC6A HADHB HRAS IFNA10 KCNMB1 LIN9 MED13L MTNR1A MYD88 NUP42 PEDS1-UBE2V1 PEX3 PHKG2 PLK1 RPL26 RPL38 RPS5 RPS6 RPS6KA2 RPS6KA3 SLC5A3 SSTR1 SYNJ1 TACR3 TAF5 TAT THBS1 UBE2O ZNF222 ZWILCH
Column: pone.0123047.s007.xlsx-Table_S6_C2_CPREACTOME_trt_5_--Unnamed_200

Genes (34): CYBB ELOB FZD8 GNG11 GRM1 HDAC3 HSPA5 IFNA14 KCNMB2 LMNA MED14 MTNR1B NFKB2 OAS1 PKLR PLK4 POM121 RPL26L1 RPL39 RPS6 RPS6KA3 RPS6KA5 RPS7 SLC5A5 SSTR2 SYNJ2 TAF6 TBXA2R TDO2 THPO TPP2 UBE2Q1 ZNF223 ZWINT
Column: pone.0123047.s007.xlsx-Table_S6_C2_CPREACTOME_trt_5_--Unnamed_201

Genes (31): CYLD ELOA FZD9 GNG12 GRM2 HEXA HUWE1 IFNA16 KCNMB3 LMNB1 MED15 NFKBIA NMB OAS2 PKM PMF1 PRKACA RPL3L RPS6KA4 RPS6KB2 RPS7 RPS8 SLC5A6 SSTR3 TAF9 TH TIMP1 TRH TRIM11 UBE2Q2 ZNF224
Column: pone.0123047.s007.xlsx-Table_S6_C2_CPREACTOME_trt_5_--Unnamed_202

Genes (30): GABBR1 GNG13 GRM3 HEXB ICAM1 IFNA17 KCNMB4 MED16 NELFCD NFKBIB NMBR OAS3 POLA1 POM121 PRKACB RPL4 RPS6KA5 RPS8 RTN4 SLC5A7 SSTR4 TBP TKFC TLN1 TMLHE TPTE2 TRHR TRIM21 UBE2R2 ZNF225
Column: pone.0123047.s007.xlsx-Table_S6_C2_CPREACTOME_trt_5_--Unnamed_203

Genes (30): DCTN1 GABBR2 GNG2 GRM4 HMGCL ICAM2 IFNA2 KCNN1 MED17 NLRC4 NMS OASL POLA2 PPP2CA PRKACG RPL41 RPS6KA6 RPS9 SH3GL2 SLC5A8 SSTR5 TCEA1 TMSB4X TPH1 TPR TRIM32 TRIO UBE2S UGCG ZNF226
Column: pone.0123047.s007.xlsx-Table_S6_C2_CPREACTOME_trt_5_--Unnamed_204

Genes (30): DCTN2 ELOC GAL GNG3 GRM6 HMGCR ICAM3 IFNA21 KCNN2 MED18 NLRC5 NMU PELI1 POLD1 PPP2CB PRKAR1A RPL27 RPL5 RPS9 RPSA RRAS SHC1 SLC6A1 TPH2 TRIM36 TRPC3 TSG101 UBE2U VAC14 ZNF227
Column: pone.0123047.s007.xlsx-Table_S6_C2_CPREACTOME_trt_5_--Unnamed_205

Genes (27): DCTN3 GALR1 GNG4 GRM7 HMGCS1 ICAM4 IFNA4 KCNN3 MED19 NLRP1 NMUR1 PELI2 POLD2 PPP2R1A PRKAR1B RPL27A RPSA SCN1B SHC2 SLC6A11 TPO TRIM37 TRPC6 UBA52 UBE2V2 VAPA ZNF23
Column: pone.0123047.s007.xlsx-Table_S6_C2_CPREACTOME_trt_5_--Unnamed_206

Genes (28): DCTN4 ELOB GALR2 GNG5 GRM8 HMGCS2 ICOS IFNA5 KCNN4 MED20 NLRP3 NMUR2 PELI3 POLD3 PPP2R1B PRKAR2A RPL28 RPL6 SCN2A SHC3 SLC6A12 TRIM63 TRPC7 TSHB UBE2W VAPB VPS28 ZNF230
Column: pone.0123047.s007.xlsx-Table_S6_C2_CPREACTOME_trt_5_--Unnamed_207

Genes (28): DCTN5 ELOA GALR3 GNG7 GRP HSD11B1 ICOSLG IFNA6 KCNQ1 MED21 NLRX1 NPB PIAS1 POLD4 PPP2R5D PRKAR2B RPL29 SCN2B SEC11A SLC6A14 SMPD2 TRIM9 TST TUBA4A UBE2Z UTS2 VPS37A ZNF234
Column: pone.0123047.s007.xlsx-Table_S6_C2_CPREACTOME_trt_5_--Unnamed_208

Genes (30): DCTN6 GAST GNG8 GRPR HSD17B1 IFITM1 IFNA7 KCNQ2 MED22 NOD1 NPBWR1 PIK3CA POLE PRELP RAB11A RPL3 RPL7 SCN3B SEC11C SEH1L SLC6A15 SORCS3 TFAM TRIP12 UBE3A UROC1 UTS2B VAV1 VPS37B ZNF235
Column: pone.0123047.s007.xlsx-Table_S6_C2_CPREACTOME_trt_5_--Unnamed_209

Genes (29): DDOST GCG GNGT1 HCAR2 HSD17B12 IFNA8 IKBKB KCNQ3 MED23 NOD2 NPBWR2 PIK3CB POLE2 PRKACA RAB11FIP2 RPL30 RPL7A SCN4A SEC61A1 SLC6A18 SOS1 TFB2M TPR UBA1 UBE3B UTS2R VAV3 VPS37C ZNF248
Column: pone.0123047.s007.xlsx-Table_S6_C2_CPREACTOME_trt_5_--Unnamed_210

Genes (28): GCGR GNGT2 HCAR3 HSD17B3 IFNB1 IKBKG KCNQ4 MED24 NELFCD NPFF OTUD5 PIK3CD PPP1CC PRKACB RAE1 RIGI RPL31 SCN5A SEC61A2 SLC6A19 SOS2 UBA2 UBA52 UBE3C VCL VPS37D XCL1 ZNF25
Column: pone.0123047.s007.xlsx-Table_S6_C2_CPREACTOME_trt_5_--Unnamed_211

Genes (28): ALYREF DEFA1 GHRH GNRH1 HCRT HSD17B4 IRF1 ITGAL KCNQ5 LONP2 MED25 NELFA NPFFR1 P2RX7 PIK3R1 PPP2CA PRKACG RANBP2 SCN7A SEC61B SLC6A2 SQSTM1 UBA3 UBE4A VEGFA XCL2 XPO1 ZNF250
Column: pone.0123047.s007.xlsx-Table_S6_C2_CPREACTOME_trt_5_--Unnamed_212

Genes (28): DEFA1B GHRHR GNRH2 HCRTR1 HSD17B7 IRF2 ITGAV KCNS1 MAN1A1 MED26 NPFFR2 PANX1 PIK3R2 PPP2CB PRPS1 RHAG RPL8 SCN8A SEC61G SLC6A20 SRC U2AF1 UBA5 UBOX5 VEGFB XCR1 XPO1 ZNF254
Column: pone.0123047.s007.xlsx-Table_S6_C2_CPREACTOME_trt_5_--Unnamed_213

Genes (29): DEFA3 GHRL GNRHR HCRTR2 HSD3B1 IRF3 ITGB1 KCNS2 MAN1A2 MED27 NPS PCBP2 PIK3R3 PPP2R1A PRPS1L1 RHCG RPL32 RPL9 SDCBP SLC6A3 SPCS1 STAT3 U2AF2 UBA52 UBR1 VEGFC XRCC4 YWHAB ZNF256
Column: pone.0123047.s007.xlsx-Table_S6_C2_CPREACTOME_trt_5_--Unnamed_214

Genes (27): DEFA4 GHSR GPBAR1 HEBP1 HSD3B2 IRF7 ITGB2 KCNS3 MAN1B1 MED29 NPSR1 PELI1 PIN1 PPP2R1B PRPS2 RPLP0 SEH1L SEMA3A SLC6A5 SPCS2 THEM4 UBA6 UBR2 UBTF VWF XRCC5 ZNF26
Column: pone.0123047.s007.xlsx-Table_S6_C2_CPREACTOME_trt_5_--Unnamed_215

Genes (28): DEFA5 GIP GPER1 HRH1 HSD3B7 ITGA2 ITGB5 KCNV1 MAN1C1 MED30 NPW PELI2 PLCG1 PPP2R2A PYGB RPL34 RPLP1 SEMA3E SLC10A6 SLC6A6 SPCS3 TIAM1 UBA7 UBR4 UPF3B WDR1 XRCC6 ZNF263
Column: pone.0123047.s007.xlsx-Table_S6_C2_CPREACTOME_trt_5_--Unnamed_216

Genes (26): DEFA6 GIPR GPR132 HRH2 HSPG2 ITGA2B ITGB7 KCNV2 MAN2A1 MED31 NELFA NPY PELI3 PML PPP2R3B PYGL RPLP2 SEMA4A SLC11A1 SLC6A7 SRP14 TIAM2 UBE2A VHL YWHAZ ZNF264
Column: pone.0123047.s007.xlsx-Table_S6_C2_CPREACTOME_trt_5_--Unnamed_217

Genes (25): DCAF1 DEFB1 GLP1R GPR17 HRH3 IDH1 ITGA3 ITK MAD1L1 MANEA MED4 NPY1R PIK3C3 POM121 PPP2R5A PYGM RPS10 SEMA4D SLC12A1 SLC6A9 SRP19 TRAF6 UBE2B ZNF143 ZNF266
Column: pone.0123047.s007.xlsx-Table_S6_C2_CPREACTOME_trt_5_--Unnamed_218

Genes (25): DEFB103A GLP2R GPR18 HRH4 IDI1 ITGA5 ITPR2 MAD2L1 MCFD2 MED6 NPY2R PIK3R4 PPM1B PPP2R5B RAE1 RPL35 SEMA5A SLC12A2 SLC7A1 SRP54 TRIB3 UBE2C WSB1 ZNF267 ZNF473
Column: pone.0123047.s007.xlsx-Table_S6_C2_CPREACTOME_trt_5_--Unnamed_219

Genes (25): DEFB103B GNA11 GPR4 HTR1A IDI2 ITGAL ITPR3 MAPRE1 MED7 MGAT1 NPY5R PIN1 PPP2R5C PRKACB RANBP2 RPL35A RPS11 SEMA6A SLC12A4 SLC7A10 SRP68 TRIO UBE2D1 WWP1 ZNF273
Column: pone.0123047.s007.xlsx-Table_S6_C2_CPREACTOME_trt_5_--Unnamed_220

Genes (26): DEFB104A GNA12 HTR1B INPP4B ITGAM KEAP1 MAOA MAX MED8 MGAT2 NTS PLCG2 PPP2R5D PRKCD PTGDR2 RPE RPL36 RPS12 SEMA6D SLC12A5 SLC7A11 SRP72 TSC2 UBE2D2 ZBTB16 ZNF274
Column: pone.0123047.s007.xlsx-Table_S6_C2_CPREACTOME_trt_5_--Unnamed_221

Genes (24): DEFB104B GNA13 GPR55 HTR1D INPP5E ITGAV KIF11 MAPK1 MCM10 MED9 MGAT3 NTSR1 PPP2CA PPP2R5E PRL RPIA RPL36A SEMA7A SLC12A6 SLC7A2 SRP9 UBA52 UBE2D3 ZNF28
Column: pone.0123047.s007.xlsx-Table_S6_C2_CPREACTOME_trt_5_--Unnamed_222

Genes (22): DEFB105A GNA14 GPR65 HTR1E INPP5J ITGAX KIF15 MCM2 MDM2 MEF2A MGAT4A NTSR2 PPP2CB PRIM1 PRLR SDC1 SH3GL2 SLC12A7 SLC7A3 UBE2D4 VAV1 ZNF282
Column: pone.0123047.s007.xlsx-Table_S6_C2_CPREACTOME_trt_5_--Unnamed_223

Genes (24): BORCS8 DEFB105B FFAR4 GNA15 GPR68 HTR1F INPP5K ITGB1 KIF18A MCM3 MGAT4B MYO6 PPP2R1A PRIM2 PSMB8 RPS13 SDC2 SIAH1 SLC13A1 SLC7A5 SRPRA UBE2E1 VAV3 ZNF285
Column: pone.0123047.s007.xlsx-Table_S6_C2_CPREACTOME_trt_5_--Unnamed_224

Genes (23): BORCS8-MEF2B DEFB106A GNAI1 GPRC6A HTR2A INPPL1 ITGB2 KIF20A MCM4 MGAT4C NCALD OPN1LW PPP2R1B PRKACA PTAFR SDC3 SIAH2 SLC13A2 SLC7A6 SRPRB UBE2E2 YWHAB ZNF286A
Column: pone.0123047.s007.xlsx-Table_S6_C2_CPREACTOME_trt_5_--Unnamed_225

Genes (24): DEFB106B GNAI2 GRK5 HTR2B ITGB3 KDSR KIF22 MCM5 MEF2C MGAT5 NEFL OPN1MW PPP2R5D PRKAR2B PTK2B RPS14 SDC4 SLC13A3 SLC7A7 SLIT1 SSR1 UBE2E3 YWHAE ZNF287
Column: pone.0123047.s007.xlsx-Table_S6_C2_CPREACTOME_trt_5_--Unnamed_226

Genes (23): DEFB107A GNAI3 GRP HTR2C ITPK1 KIF23 LBR MCM6 MEF2D MLEC NSF OPN1MW2 PRKCSH PSMA1 PTPN1 RPS15 SEH1L SLC13A5 SLC7A8 SLIT2 SSR2 UBE2F ZNF3
Column: pone.0123047.s007.xlsx-Table_S6_C2_CPREACTOME_trt_5_--Unnamed_227

Genes (23): DEFB107B GNAL GRPR HTR4 ITPR2 KIF26A LCAT MCM7 MET MOGS OPN1SW PANX1 PROS1 PSMA2 PTPN2 RPS15A SGSH SLC14A1 SLC7A9 SLIT3 SSR3 UBE2G1 ZNF30
Column: pone.0123047.s007.xlsx-Table_S6_C2_CPREACTOME_trt_5_--Unnamed_228

Genes (23): DEFB108B GNAO1 HCAR2 HTR5A ITPR3 KIF2A LCLAT1 MCM8 MPI MSN OPN3 PANX2 PRSS2 PSMA3 PTPN6 RPL37 SI SLC14A2 SLC8A1 SOS1 SSR4 UBE2G2 ZNF300
Column: pone.0123047.s007.xlsx-Table_S6_C2_CPREACTOME_trt_5_--Unnamed_229

Genes (23): DEFB110 GNAQ HCAR3 HTR6 JAK2 KIF2B LDLR MDM2 MTX1 MYF5 OPN4 PDPK1 PSMA4 PSTPIP1 RAE1 RPL37A SLC15A1 SLC25A1 SLC8A2 SOS2 TRAM1 UBE2H ZNF304
Column: pone.0123047.s007.xlsx-Table_S6_C2_CPREACTOME_trt_5_--Unnamed_230

Genes (23): DEFB112 GNAS HCRT HTR7 JAM2 KIF2C LDLRAP1 MIS12 MTX2 MYF6 OPN5 PICK1 PSMA5 PYCARD RAF1 RPL38 RPS16 SLC15A2 SLC25A10 SLC8A3 SPTA1 UBA52 ZNF311
Column: pone.0123047.s007.xlsx-Table_S6_C2_CPREACTOME_trt_5_--Unnamed_231

Genes (23): DEFB113 GNAT1 HCRTR1 IAPP JAM3 KIF3B LGMN MIS18A MUC12 MYH10 OPRD1 PLCB1 PSMA6 RANBP2 RELA RPL39 RPS17 SLC15A3 SLC25A11 SLC9A1 SPTAN1 UBE2J1 ZNF317
Column: pone.0123047.s007.xlsx-Table_S6_C2_CPREACTOME_trt_5_--Unnamed_232

Genes (23): DEFB114 GNAT2 HCRTR2 IHH JMJD1C KIF3C LHB MIS18BP1 MUC13 MYH11 OPRK1 PLCB2 PSMA7 RAPGEF1 RIPK1 RPL3L RPS18 SLC15A4 SLC25A12 SLC9A2 SPTB UBE2J2 ZNF320
Column: pone.0123047.s007.xlsx-Table_S6_C2_CPREACTOME_trt_5_--Unnamed_233

Genes (22): CENPU CXCL8 DEFB115 GNAZ HEBP1 KCNMB1 KIF4A LIPC MUC15 MYH14 OPRL1 PLCB3 PSMA8 RBX1 RIPK2 RPL4 SLC16A1 SLC25A13 SLC9A3 SPTBN1 UBE2K ZNF324
Column: pone.0123047.s007.xlsx-Table_S6_C2_CPREACTOME_trt_5_--Unnamed_234

Genes (22): DEFB116 GNB1 HRH1 INSL3 KCNMB2 KIF4B LIPE MNAT1 MUC16 MYH9 OPRM1 PRKACB PSMB1 RELA RIPK3 RPL41 SLC16A10 SLC2A1 SLC9A4 SPTBN2 UBE2L3 ZNF331
Column: pone.0123047.s007.xlsx-Table_S6_C2_CPREACTOME_trt_5_--Unnamed_235

Genes (22): DEFB118 GNB2 HRH2 INSL5 KCNMB3 KIF5A MUC17 MYBL2 MYL12B OXER1 PRKCA PSMB10 RIPK2 RNF125 RPL5 RPS19 SLC16A3 SLC2A2 SLC9A5 SPTBN4 UBE2L6 ZNF333
Column: pone.0123047.s007.xlsx-Table_S6_C2_CPREACTOME_trt_5_--Unnamed_236

Genes (20): DEFB119 GNB3 HRH3 KCNMB4 KIF5B KISS1 MUC19 MYC MYL6 OXT PRKCB PSMB2 RNASEL RNF135 SLC16A7 SLC2A3 SLC9A6 SPTBN5 UBE2M ZNF334
Column: pone.0123047.s007.xlsx-Table_S6_C2_CPREACTOME_trt_5_--Unnamed_237

Genes (20): DEFB121 GNB4 HRH4 KDM1A KIFAP3 KISS1R MUC2 NDC80 OXTR PRKCG PSMB3 RPL6 RPS2 RPS27A SLC16A8 SLC2A4 SLC9A7 SRC UBE2N ZNF337
Column: pone.0123047.s007.xlsx-Table_S6_C2_CPREACTOME_trt_5_--Unnamed_238

Genes (19): DEFB123 GNB5 HTR1A KIF11 KIR2DL1 KNG1 MUC21 MYL9 NDEL1 P2RY1 PSMB4 RAB3A RPS20 SLC17A1 SLC2A5 SLC9A8 SRGAP1 UBE2O ZNF33A
Column: pone.0123047.s007.xlsx-Table_S6_C2_CPREACTOME_trt_5_--Unnamed_239

Genes (22): DEFB124 GNG10 HTR1B KIF15 KIR2DL2 LHB MUC3B MYO10 NEDD1 P2RY10 PSMB5 RAF1 RPL7 RPS21 RPS6KA1 SEH1L SLC17A5 SLC37A4 SLC9A9 SRGAP2 UBE2Q1 ZNF33B
Column: pone.0123047.s007.xlsx-Table_S6_C2_CPREACTOME_trt_5_--Unnamed_240

Genes (23): DEFB125 GNG11 HTR1D KIF18A KIR2DL3 LHCGR LPA MUC4 MYOD1 NEK2 P2RY11 PSMB6 RASGRF1 RPL7A RPS23 RPS6KA2 SH2B1 SLC17A6 SLC5A1 SLCO1A2 SRGAP3 UBE2Q2 ZNF343
Column: pone.0123047.s007.xlsx-Table_S6_C2_CPREACTOME_trt_5_--Unnamed_241

Genes (21): DEFB126 GNG12 HTR1E KIF20A KIR2DL4 LPCAT1 MUC5AC MYOG NHP2 P2RY12 PSMB7 RASGRF2 RPS24 RPS6KA3 SHC1 SLC17A7 SLC9A1 SLCO1B1 ST8SIA2 UBE2R2 ZNF347
Column: pone.0123047.s007.xlsx-Table_S6_C2_CPREACTOME_trt_5_--Unnamed_242

Genes (21): DEFB127 GNG13 HTR1F KIF22 KIR2DS1 LPCAT2 MUC5B NCAM1 NINL P2RY13 PSMB8 RIMS1 RPS25 RPS6KA5 SKP1 SLC17A8 SLCO1B3 ST3GAL1 ST8SIA4 UBE2S ZNF350
Column: pone.0123047.s007.xlsx-Table_S6_C2_CPREACTOME_trt_5_--Unnamed_243

Genes (22): DEFB128 GNG2 HTR2A KIF23 KIR2DS2 LPCAT3 MUC6 NCAN NPM1 P2RY14 PSMB9 RPL8 RPS26 RPS6KA1 S100A12 SLC18A1 SLCO1C1 SOCS1 ST3GAL2 STIP1 UBE2U ZNF354A
Column: pone.0123047.s007.xlsx-Table_S6_C2_CPREACTOME_trt_5_--Unnamed_244

Genes (21): DEFB129 GNG3 HTR2B KIF26A KIR3DL1 LPCAT4 MUC7 NCK1 NSL1 P2RY2 PSMC1 RPL9 RPS6KA2 S100B SLC18A2 SLCO2A1 SOCS2 ST3GAL3 TLN1 UBE2V2 ZNF354B
Column: pone.0123047.s007.xlsx-Table_S6_C2_CPREACTOME_trt_5_--Unnamed_245

Genes (21): DEFB130A GNG4 HTR2C KIF2A KIR3DL2 LPGAT1 MUCL1 NCK2 NUDC P2RY4 PSMC2 RPLP0 RPS6KA3 SAA1 SLC1A1 SLCO2B1 SOCS3 ST3GAL6 TREM2 UBE2W ZNF354C
Column: pone.0123047.s007.xlsx-Table_S6_C2_CPREACTOME_trt_5_--Unnamed_246

Genes (21): DEFB131A GNG5 HTR4 KIF2B KLC1 LPIN1 NCOA1 NOP56 NUF2 P2RY6 PSMC3 RPLP1 RPS6KA6 SIGIRR SLC1A2 SLCO3A1 SOS1 STAB2 TRIO UBE2Z ZNF37A
Column: pone.0123047.s007.xlsx-Table_S6_C2_CPREACTOME_trt_5_--Unnamed_247

Genes (21): DEFB132 GNG7 HTR5A KIF2C KLC2 LPIN2 NCOA2 NUMA1 PABPC1 PDYN PSMC4 RPLP2 RRAS SIKE1 SLC1A3 SLCO4A1 SP100 TALDO1 TRPC3 UBE3A ZNF382
Column: pone.0123047.s007.xlsx-Table_S6_C2_CPREACTOME_trt_5_--Unnamed_248

Genes (21): DEFB134 GNG8 HTR6 KIF3B KLC3 LPIN3 NCOA3 NUP107 PAM16 PENK PSMC5 RPS10 SLC17A7 SLC1A4 SLCO4C1 SQSTM1 TAB1 TKT TRPC4 UBE3B ZNF383
Column: pone.0123047.s007.xlsx-Table_S6_C2_CPREACTOME_trt_5_--Unnamed_249

Genes (21): DEFB135 GNGT1 HTR7 KIF3C KLC4 LPAR1 LPL NCOA6 NUP133 PDIA3 PF4 PSMC6 SLC18A2 SLC1A5 STAT1 TAB2 TPI1 TPR TRPC5 UBE3C ZNF394
Column: pone.0123047.s007.xlsx-Table_S6_C2_CPREACTOME_trt_5_--Unnamed_250

Genes (20): DEFB136 GNGT2 IAPP KIF4A KLHL13 LPAR2 LRAT NCOR1 NUP37 PFDN1 PMCH PSMD1 RPS11 SLC18A3 SLC1A6 STAT2 TAB3 TRPC6 UBE4A ZNF398
Column: pone.0123047.s007.xlsx-Table_S6_C2_CPREACTOME_trt_5_--Unnamed_251

Genes (22): CXCL8 DEFB4A GNRH1 KIF4B KLHL20 LPAR3 LRP2 NCOR2 NUP43 PFDN2 PNOC PSMD10 RPS12 RPS27 SLC1A1 SLC1A7 STAT3 TANK TPR TRPC7 UBOX5 ZNF415
Column: pone.0123047.s007.xlsx-Table_S6_C2_CPREACTOME_trt_5_--Unnamed_252

Genes (21): DEFB4B GNRH2 INSL3 KIF5A KLHL9 LPAR4 LSS NEO1 NUP85 PFDN4 POMC PSMD11 RPS27A SLC1A2 SLC20A1 STAT5A TAX1BP1 TREH TYROBP UBR1 ZNF416
Column: pone.0123047.s007.xlsx-Table_S6_C2_CPREACTOME_trt_5_--Unnamed_253

Genes (20): DET1 GNRHR INSL5 KIF5B KLRC1 LPAR6 MBOAT1 NEUROD1 OFD1 PFDN5 PPBP PSMD12 SLC1A3 SLC20A2 STAT5B TBK1 UBR2 UGP2 UNC5A ZNF417
Column: pone.0123047.s007.xlsx-Table_S6_C2_CPREACTOME_trt_5_--Unnamed_254

Genes (22): DHX58 GPBAR1 ITPR2 KIF9 KLRD1 LTB4R MBOAT2 NEUROG3 OIP5 PFDN6 PPY PSMD13 RPS13 RPS28 SLC1A6 SLC22A1 SUMO1 TICAM1 UBR4 UNC5B UST ZNF418
Column: pone.0123047.s007.xlsx-Table_S6_C2_CPREACTOME_trt_5_--Unnamed_255

Genes (19): DNM1 GPER1 ITPR3 KIFAP3 KLRK1 LTB4R2 MBOAT7 NKX2-2 ORC1 PGAP1 PSMD14 SLC1A7 SLC22A11 SYK TICAM2 UNC5C VCAN VHL ZNF419
Column: pone.0123047.s007.xlsx-Table_S6_C2_CPREACTOME_trt_5_--Unnamed_256

Genes (20): DCAF1 DNM2 GPR132 ITSN1 KIFC1 KRAS MC1R MCEE NKX6-1 ORC2 PGM3 PRLH PSMD2 RPS14 SLC22A12 SLC22A2 TAB1 TIRAP UNC5D ZNF420
Column: pone.0123047.s007.xlsx-Table_S6_C2_CPREACTOME_trt_5_--Unnamed_257

Genes (20): DTX3L GPR17 KALRN KLC1 LAT MC2R ME1 NODAL ORC3 PIGA PRLHR PSMD3 RPS15 SLC22A15 SLC32A1 TAB2 TLR1 VASP WSB1 ZNF425
Column: pone.0123047.s007.xlsx-Table_S6_C2_CPREACTOME_trt_5_--Unnamed_258

Genes (21): DUSP3 GPR18 KISS1 KLC2 LCK MC3R MED1 NR2F2 ORC4 PIGB PROK1 PSMD4 RPS15A RPS29 SLC22A16 SLC38A1 TAB3 TLR10 WASL WWP1 ZNF426
Column: pone.0123047.s007.xlsx-Table_S6_C2_CPREACTOME_trt_5_--Unnamed_259

Genes (19): DUSP4 GPR39 KISS1R KLC3 LCP2 MC4R MED10 NR5A2 ORC5 PIGC PROKR1 PSMD5 SLC38A2 SLC67A1 TEC TLR2 YWHAB ZBTB16 ZNF43
Column: pone.0123047.s007.xlsx-Table_S6_C2_CPREACTOME_trt_5_--Unnamed_260

Genes (18): DUSP6 GPR4 KLC4 KNG1 LGMN MC5R MED11 NRAS ORC6 PEDS1-UBE2V1 PIGF PROKR2 PSMD6 RPS3 SLC22A2 SLC5A7 TLR3 ZNF430
Column: pone.0123047.s007.xlsx-Table_S6_C2_CPREACTOME_trt_5_--Unnamed_261

Genes (19): DUSP7 KLKB1 LHB LILRA1 MCHR1 MED12 NRCAM PAFAH1B1 PIGG PSMD7 PTAFR PTGDR2 RPS16 RPS3A SLC22A3 SLC6A1 TLR4 TNIP2 ZNF431
Column: pone.0123047.s007.xlsx-Table_S6_C2_CPREACTOME_trt_5_--Unnamed_262

Genes (19): DYNC1H1 GPR55 KNG1 LHCGR LILRB1 MCHR2 MED13L NRP1 PCM1 PIGH PSMD8 PTGDR RPS17 RPS4X SLC22A4 SLC6A11 TLR5 TOLLIP ZNF432
Column: pone.0123047.s007.xlsx-Table_S6_C2_CPREACTOME_trt_5_--Unnamed_263

Genes (18): DYNC1I1 GPR65 KRAS LILRB2 MED14 MLN NRP2 PCNA PIGK PSMD9 PTGER1 RPS18 RPS4Y1 SLC22A5 SLC6A12 TLR6 TPR ZNF433
Column: pone.0123047.s007.xlsx-Table_S6_C2_CPREACTOME_trt_5_--Unnamed_264

Genes (17): DYNC1I2 GPR68 L1CAM LILRB3 MED15 MLNR NRTN PCNT PIGL PSME1 PTGER2 RPS5 SLC22A6 SLC6A3 TLR7 TRAF6 ZSCAN32
Column: pone.0123047.s007.xlsx-Table_S6_C2_CPREACTOME_trt_5_--Unnamed_265

Genes (17): C5AR2 DYNC1LI2 LAMP2 LILRB4 MED16 MTNR1A NTN1 PIGM PKMYT1 PSME2 PTGER3 RPS6 SLC22A7 SNAP25 TLR8 TRIM25 ZNF436
Column: pone.0123047.s007.xlsx-Table_S6_C2_CPREACTOME_trt_5_--Unnamed_266

Genes (18): DYNC2H1 GPRC6A LAT LILRB5 MED17 MTNR1B NTN3 PIGN PLK1 PSME4 PTGER4 RPS19 RPS7 SLC22A8 STX10 TLR9 TYK2 ZNF439
Column: pone.0123047.s007.xlsx-Table_S6_C2_CPREACTOME_trt_5_--Unnamed_267

Genes (17): DYNC2LI1 GRB2 LCK LNPEP MED18 NMB NTN4 PEDS1-UBE2V1 PIGO PLK4 PSMF1 PTGFR RPS8 SLC24A1 STX11 UBA52 ZNF440
Column: pone.0123047.s007.xlsx-Table_S6_C2_CPREACTOME_trt_5_--Unnamed_268

Genes (16): DYNLL1 GRK5 LCP2 MED19 NMBR NUMB PIGP PMF1 PTGIR PTTG1 RPS2 SLC24A2 STX12 TNFAIP3 UBA7 ZNF441
Column: pone.0123047.s007.xlsx-Table_S6_C2_CPREACTOME_trt_5_--Unnamed_269

Genes (17): DYNLL2 GRM1 LEFTY2 MED20 NMS ONECUT1 PIGQ POLA1 PYY RAD21 RPS20 RPS9 SLC24A3 STX16 TRAF2 UBE2E1 ZNF442
Column: pone.0123047.s007.xlsx-Table_S6_C2_CPREACTOME_trt_5_--Unnamed_270

Genes (16): DZIP3 GRM2 MED21 NMU ONECUT3 PIGS POLA2 QRFP RANBP2 RPS21 RPSA SLC24A4 STX1A TRAF3 UBE2L6 ZNF443
Column: pone.0123047.s007.xlsx-Table_S6_C2_CPREACTOME_trt_5_--Unnamed_271

Genes (15): ECSIT GRM3 MED22 NMUR1 PAK1 PIGT POLD1 QRFPR RANGAP1 RPS23 SLC24A5 STX1B TRAF6 UBE2N ZNF445
Column: pone.0123047.s007.xlsx-Table_S6_C2_CPREACTOME_trt_5_--Unnamed_272

Genes (15): EEA1 GRM4 MED23 NMUR2 PAK2 PIGU POLD2 RB1 RGR RPS24 SLC8B1 STX2 TRIM25 USP18 ZNF446
Column: pone.0123047.s007.xlsx-Table_S6_C2_CPREACTOME_trt_5_--Unnamed_273

Genes (17): CNOT9 EGR1 GRM6 LPAR1 MED24 NPB PAK4 PIGV POLD3 RBBP4 RHO RPS25 SLC25A10 STX3 TXN VAV1 ZNF45
Column: pone.0123047.s007.xlsx-Table_S6_C2_CPREACTOME_trt_5_--Unnamed_274

Genes (16): EIF2AK2 GRM7 LPAR2 MED25 NPBWR1 PAK6 PIGW POLD4 RLN2 RPS26 SLC26A1 SMG1 STX4 TXNIP VCAM1 ZNF454
Column: pone.0123047.s007.xlsx-Table_S6_C2_CPREACTOME_trt_5_--Unnamed_275

Genes (16): EIF4A1 GRM8 LPAR3 MED26 NPBWR2 PAK5 PIGX POLE RBL1 RLN3 SLC26A2 SMG5 STX5 UBA52 XAF1 ZNF460
Column: pone.0123047.s007.xlsx-Table_S6_C2_CPREACTOME_trt_5_--Unnamed_276

Genes (16): EIF4A2 GRP LPAR4 MED27 NPFF PAX6 PLAUR POLE2 RBL2 RRH SLC26A3 SMG6 STX6 UBA7 YES1 ZNF468
Column: pone.0123047.s007.xlsx-Table_S6_C2_CPREACTOME_trt_5_--Unnamed_277

Genes (16): EIF4A3 GRPR LPAR6 MED29 NPFFR1 PCK1 PMM1 POT1 RCC2 RXFP1 SLC26A4 SMG7 STX7 UBE2D1 YWHAB ZNF471
Column: pone.0123047.s007.xlsx-Table_S6_C2_CPREACTOME_trt_5_--Unnamed_278

Genes (16): EIF4E HBEGF LTB4R MED30 NPFFR2 PCSK6 PMM2 PPP1CC RFC2 RXFP2 SLC26A6 SMG8 STX8 UBE2D2 YWHAZ ZNF473
Column: pone.0123047.s007.xlsx-Table_S6_C2_CPREACTOME_trt_5_--Unnamed_279

Genes (15): EIF4E2 HCAR2 LTB4R2 MED31 NPS PDX1 PMPCA PPP2CA RFC3 RXFP3 SLC26A7 SMG9 STXBP1 UBE2D3 ZNF479
Column: pone.0123047.s007.xlsx-Table_S6_C2_CPREACTOME_trt_5_--Unnamed_280

Genes (15): EIF4E3 HCAR3 MC1R MED4 NPSR1 PFN1 PMPCB PPP2CB RFC4 RXFP4 SLC26A9 SYN1 TNFSF13 UBE2K ZNF480
Column: pone.0123047.s007.xlsx-Table_S6_C2_CPREACTOME_trt_5_--Unnamed_281

Genes (16): CNOT12 EIF4G1 HCRT LRP8 MC2R MED6 NPW PFN2 PPP2R1A PREB RFC5 S1PR1 SLC27A1 SYN2 UBE2L6 ZNF483
Column: pone.0123047.s007.xlsx-Table_S6_C2_CPREACTOME_trt_5_--Unnamed_282

Genes (17): EIF4G2 HCRTR1 LYN MC3R MED7 NPY PIP5K1C PPP2R1B PRKCSH RPA1 RPS27 S1PR2 SLC27A4 SYN3 TNPO1 UBE2N ZNF484
Column: pone.0123047.s007.xlsx-Table_S6_C2_CPREACTOME_trt_5_--Unnamed_283

Genes (17): EIF4G3 HCRTR2 MAFF MC4R MED8 NPY1R PITPNA PPP2R2A PROC RPA2 RPS27A S1PR3 SLC27A6 SYT1 UBA52 UNC93B1 ZNF485
Column: pone.0123047.s007.xlsx-Table_S6_C2_CPREACTOME_trt_5_--Unnamed_284

Genes (15): ELK1 HEBP1 MAFG MC5R MED9 NPY2R PKLR PPP2R3B PROS1 RPA3 S1PR4 SLC28A1 SYT2 UPF2 ZNF490
Column: pone.0123047.s007.xlsx-Table_S6_C2_CPREACTOME_trt_5_--Unnamed_285

Genes (16): ENAH HRAS MAFK MCF2 MGLL NPY5R PLCG1 PPP2R5A PROZ RPA4 RPS28 S1PR5 SLC28A2 UNC13B UPF3A ZNF492
Column: pone.0123047.s007.xlsx-Table_S6_C2_CPREACTOME_trt_5_--Unnamed_286

Genes (16): EP300 HRH1 MAG MCHR1 MSMO1 NTS PLIN1 PPP2R5B RFT1 RPS27 SAA1 SLC28A3 UPF3B VAMP1 ZBP1 ZNF493
Column: pone.0123047.s007.xlsx-Table_S6_C2_CPREACTOME_trt_5_--Unnamed_287

Genes (17): ERAP1 HRH2 LRR1 MAPK1 MCHR2 MTM1 NTSR1 PLXNA1 PPP2R5C RBSN RPL10 RPS27A SLC29A1 SST VAMP2 XPO1 ZNF496
Column: pone.0123047.s007.xlsx-Table_S6_C2_CPREACTOME_trt_5_--Unnamed_288

Genes (14): EVL HRH3 LRRC41 MAPK14 MGLL MTMR1 NTSR2 PLXNA2 PPP2R5D RPL10A SLC29A2 SSTR1 XRN1 ZSCAN25
Column: pone.0123047.s007.xlsx-Table_S6_C2_CPREACTOME_trt_5_--Unnamed_289

Genes (15): FADD FFAR4 HRH4 LRSAM1 MAPK3 MLN MTMR14 PLXNA3 PPP2R5E RPS29 RRM2 SLC29A3 SSTR2 YWHAB ZNF500
Column: pone.0123047.s007.xlsx-Table_S6_C2_CPREACTOME_trt_5_--Unnamed_290

Genes (14): FBXO17 HTR1A LYN MERTK MLNR MTMR2 OPN1LW PLXNB1 PRIM1 SDCCAG8 SLC29A4 SSTR3 YWHAZ ZNF506
Column: pone.0123047.s007.xlsx-Table_S6_C2_CPREACTOME_trt_5_--Unnamed_291

Genes (16): FBXO2 HTR1B MALT1 MFN1 MTMR3 MTNR1A OPN1MW PLXNB3 PRIM2 RPL11 RPS3 SEC13 SLC2A1 SSTR4 ZFP36 ZNF510
Column: pone.0123047.s007.xlsx-Table_S6_C2_CPREACTOME_trt_5_--Unnamed_292

Genes (16): FBXO27 HTR1D MAP3K14 MFN2 MTMR4 MTNR1B OPN1MW2 PLXNC1 PRKACA RPL12 RPS3A SEH1L SLC2A10 SSTR5 ZFP36L1 ZNF514
Column: pone.0123047.s007.xlsx-Table_S6_C2_CPREACTOME_trt_5_--Unnamed_293

Genes (14): FBXO3 HTR1E MAP3K7 MGLL MTMR6 NET1 OPN1SW PLXND1 PRKAR2B RPS4X SGO1 SLC2A11 TAAR1 ZNF517
Column: pone.0123047.s007.xlsx-Table_S6_C2_CPREACTOME_trt_5_--Unnamed_294

Genes (15): FBXO4 HTR1F MAP3K8 MMP1 MTMR7 NGEF OPN3 PPARA PSMA1 RPL13 RPS4Y1 SGO2 SLC2A12 TAAR2 ZNF519
Column: pone.0123047.s007.xlsx-Table_S6_C2_CPREACTOME_trt_5_--Unnamed_295

Genes (15): FBXO44 HTR2A MAPKAP1 MMRN1 MTTP NMB OPN4 PPARG PSMA2 RPL13A RPS5 SKA1 SLC2A13 TAAR5 ZNF528
Column: pone.0123047.s007.xlsx-Table_S6_C2_CPREACTOME_trt_5_--Unnamed_296

Genes (15): FBXO6 HTR2B MDM2 MMUT MPL NMBR OPN5 PPARGC1A PSMA3 RPL14 RPS6 SKA2 SLC2A2 TAAR6 ZNF529
Column: pone.0123047.s007.xlsx-Table_S6_C2_CPREACTOME_trt_5_--Unnamed_297

Genes (14): FBXW11 HELZ2 HTR2C IRAG1 MKRN1 MVD NMS OPRD1 PSMA4 RPL15 RPS7 SLC2A3 TAAR8 ZNF530
Column: pone.0123047.s007.xlsx-Table_S6_C2_CPREACTOME_trt_5_--Unnamed_298

Genes (14): FBXW7 HTR4 MLST8 MVK MYB NMU OPRK1 PRKCQ PSMA5 RPS8 SKP1 SLC2A4 TAC1 ZNF540
Column: pone.0123047.s007.xlsx-Table_S6_C2_CPREACTOME_trt_5_--Unnamed_299

Genes (14): FBXW8 HTR5A MRC1 NCOA1 NFE2 NMUR1 OPRL1 PRNP PSMA6 RPL17 SKP2 SLC2A5 TAC3 ZNF543
Column: pone.0123047.s007.xlsx-Table_S6_C2_CPREACTOME_trt_5_--Unnamed_300

Genes (14): FCGR1A HTR6 MRC2 NCOA2 NMUR2 NOS1 OPRM1 PSMA7 PSPN RPS9 SLC2A6 SMC1A TACR1 ZNF544
Column: pone.0123047.s007.xlsx-Table_S6_C2_CPREACTOME_trt_5_--Unnamed_301

Genes (13): HTR7 MTOR NCOA3 NOS2 NPB OXER1 PSMA8 PTF1A RPSA SLC2A7 SMC3 TACR2 ZNF546
Column: pone.0123047.s007.xlsx-Table_S6_C2_CPREACTOME_trt_5_--Unnamed_302

Genes (14): FCGR2B IAPP NCF2 NCOA6 NOS3 NPBWR1 OXT PSMB1 PTK2 RPL18 SLC2A8 SPC24 TACR3 ZNF547
Column: pone.0123047.s007.xlsx-Table_S6_C2_CPREACTOME_trt_5_--Unnamed_303

Genes (14): FCGR3A IHH NCF4 NCOR1 NPBWR2 NRAS OXTR PSMB10 PTPRC RPL18A SLC2A9 SPC25 TBXA2R ZNF548
Column: pone.0123047.s007.xlsx-Table_S6_C2_CPREACTOME_trt_5_--Unnamed_304

Genes (15): CNOT9 CXCL8 FLNB NCK1 NCOR2 NPFF OLR1 P2RY1 PSMB2 RAC1 RPL19 SLC30A1 SSNA1 TRH ZNF551
Column: pone.0123047.s007.xlsx-Table_S6_C2_CPREACTOME_trt_5_--Unnamed_305

Genes (14): FOS INSL3 NEDD4 NEU1 NPFFR1 ORAI1 P2RY10 PSMB3 RAC2 SEH1L SLC30A2 STAG1 TRHR ZNF552
Column: pone.0123047.s007.xlsx-Table_S6_C2_CPREACTOME_trt_5_--Unnamed_306

Genes (15): FOXO1 INSL5 NEU2 NFKBIA NPFFR2 P2RX1 P2RY11 PSMB4 RAF1 RPL21 SLC30A3 SMG1 STAG2 TSHB ZNF555
Column: pone.0123047.s007.xlsx-Table_S6_C2_CPREACTOME_trt_5_--Unnamed_307

Genes (14): FOXO3 ITPR2 NEU3 NFKBIB NPS P2RY1 P2RY12 PSMB5 RANBP9 SLC30A5 SMG5 TAOK1 TSHR ZNF556
Column: pone.0123047.s007.xlsx-Table_S6_C2_CPREACTOME_trt_5_--Unnamed_308

Genes (14): FOXO4 ITPR3 NEU4 NFKBIE NPSR1 P2RY12 P2RY13 PSMB6 RBPJ SLC30A7 SMG6 TFDP1 UTS2 ZNF557
Column: pone.0123047.s007.xlsx-Table_S6_C2_CPREACTOME_trt_5_--Unnamed_309

Genes (14): FYB1 ITSN1 NFYA NPEPPS NPW P2RY14 PDE10A PSMB7 RDX SLC30A8 SMG7 TK2 UTS2B ZNF558
Column: pone.0123047.s007.xlsx-Table_S6_C2_CPREACTOME_trt_5_--Unnamed_310

Genes (14): FYN KALRN NFYB NPY NR4A1 P2RY2 PDE11A PSMB8 RELA SLC31A1 SMG8 TUBA1A UTS2R ZNF559
Column: pone.0123047.s007.xlsx-Table_S6_C2_CPREACTOME_trt_5_--Unnamed_311

Genes (14): GAB2 KISS1 NPAS2 NPY1R NRAS P2RY4 PDE1A PSMB9 RGMA SLC32A1 SMG9 TUBA4A XCL1 ZNF560
Column: pone.0123047.s007.xlsx-Table_S6_C2_CPREACTOME_trt_5_--Unnamed_312

Genes (15): GAN KISS1R NPY2R NR1D1 ORAI1 P2RY6 PDE1B PSMC1 RGMB RPL22 SLC33A1 SMN1 TUBB XCL2 ZNF561
Column: pone.0123047.s007.xlsx-Table_S6_C2_CPREACTOME_trt_5_--Unnamed_313

Genes (14): GBP1 KNG1 NPY5R NRF1 OSBPL1A PDE2A PDYN PSMC2 RHOA SLC34A1 SMN2 TUBB4A XCR1 ZNF563
Column: pone.0123047.s007.xlsx-Table_S6_C2_CPREACTOME_trt_5_--Unnamed_314

Paper: PMC4386824 (part 16 of 41)
